Paper: PMC9886283 (part 117 of 238)
Gene lists read by software from the paper's tables and supplementary files (Rummagene). Names were converted to human gene symbols, whatever the organism studied; row order is not kept.

Column: Table1.XLSX-target_module_dn_symbol-Unnamed_73
Caption: Click here for additional data file
Genes (2399): A4GALT AADAC AARS1 AATF ABCA3 ABCC3 ABCD2 ABCE1 ABCF3 ABCG4 ABHD10 ABLIM1 ABRAXAS2 ACACA ACADL ACAN ACAT2 ACHE ACKR4 ACOT9 ACP6 ACTL6B ACTN1 ACTN2 ACTR1A ACVRL1 ADAM10 ADAM8 ADAMTS6 ADAMTSL2 ADAT1 ADCY3 ADGRE5 ADGRL2 ADGRL4 ADH1C ADI1 ADIPOR2 ADISSP ADM2 ADORA3 ADPGK ADRA2A ADRA2C ADTRP AFDN AFG3L2 AFTPH AGAP2 AGFG1 AGFG2 AGL AGO4 AGPAT4 AGTPBP1 AHCY AIM2 AK1 AK2 AKAP11 AKAP13 AKAP6 AKAP7 AKR1B1 AKR1C3 AKR7A2 AKT1 ALDH18A1 ALDH3A1 ALDH9A1 ALDOA ALG6 ALG8 ALKBH4 ALMS1 ALOXE3 AMD1 AMIGO2 AMOT ANAPC1 ANAPC10 ANAPC15 ANG ANKRA2 ANKRD12 ANKRD2 ANO1 ANO3 ANP32B ANP32E ANXA2 ANXA4 ANXA5 ANXA7 AOC2 AOC3 AP1G1 AP1G2 AP1M2 AP1S1 AP2S1 AP3B2 AP4S1 AP5M1 APEX1 APIP APLP2 APOBEC3C APOBEC3G APOBR APOD APPBP2 AQP7 ARAF ARAP3 ARF4 ARFGAP1 ARFGAP3 ARFIP2 ARG1 ARHGAP10 ARHGAP12 ARHGAP19 ARHGAP22 ARHGAP25 ARHGAP4 ARHGDIB ARHGDIG ARHGEF16 ARHGEF2 ARHGEF4 ARID4A ARID4B ARL1 ARL2 ARL6IP1 ARL6IP4 ARMC8 ARMCX6 ARNT2 ARPC1B ARPC4 ARPC5 ARPP19 ARRB2 ARSA ARSD ASB6 ASCC3 ASF1B ASGR1 ASIC3 ASL ATAD5 ATF1 ATF4 ATMIN ATP11B ATP13A3 ATP1A2 ATP1B1 ATP1B2 ATP5F1C ATP5IF1 ATP5MC2 ATP5MC3 ATP5MF ATP5MG ATP5PF ATP5PO ATP6AP1 ATP6V0B ATP6V0D1 ATP6V0E1 ATP6V0E2 ATP6V1D ATP6V1E1 ATP6V1F ATP6V1G1 ATP8A2 ATR ATXN10 AUNIP AUP1 AURKA AURKAIP1 AVL9 AXL AZI2 B3GAT3 B3GNT2 B4GALT7 B4GAT1 B9D1 BAAT BABAM1 BAD BAG2 BAG3 BAK1 BANF1 BASP1 BATF3 BBLN BBS9 BCAM BCAN BCCIP BCKDK BCL2L13 BCL7B BCR BDH2 BGN BHLHE40 BICDL1 BIRC5 BLCAP BLMH BLVRA BMI1 BMP2K BMPR1A BNIP1 BNIP3 BNIP3L BRCA1 BRCA2 BRD3 BRD8 BRIX1 BRPF1 BRSK2 BTBD1 BTN3A2 BTN3A3 BUB3 BUD23 BZW1 C10orf88 C11orf21 C11orf24 C11orf58 C12orf43 C14orf93 C1D C1QBP C1RL C1orf216 C2CD5 C5orf15 C8orf33 CA2 CA4 CA5B CACNA1C CACNA1H CACNA1I CACNA2D2 CACNB2 CACNB4 CACNG2 CADM3 CADM4 CALU CALY CAMK1 CAMK1D CAMK2G CAMSAP1 CAMSAP2 CANT1 CANX CAPG CAPN2 CAPN3 CAPNS1 CAPZA2 CARD14 CARF CARHSP1 CARM1 CARMIL1 CASK CASP10 CASP6 CASP7 CASP9 CAVIN2 CAVIN3 CBFB CBX3 CBX4 CBX5 CBX7 CBY1 CCDC134 CCDC57 CCDC85B CCDC86 CCDC92 CCHCR1 CCK CCL11 CCL16 CCL23 CCL4 CCNA2 CCNB1 CCND1 CCNI CCNT2 CCR4 CCT2 CCT6A CCT7 CD151 CD164 CD200 CD22 CD2AP CD300A CD302 CD320 CD3G CD4 CD40 CD44 CD48 CD74 CDADC1 CDC123 CDC14A CDC20 CDC23 CDC25A CDC25B CDC42 CDC45 CDC6 CDC7 CDCA3 CDCA4 CDCA8 CDH1 CDH15 CDH5 CDH6 CDIP1 CDK1 CDK14 CDK16 CDK2 CDK5RAP2 CDK7 CDKAL1 CDKL2 CDKL3 CDKN1A CDKN2AIP CDKN2D CDKN3 CDS1 CDT1 CELSR3 CEMIP2 CENPF CENPM CENPU CEP15 CEP164 CEP192 CEP290 CEP55 CEP72 CEP83 CEP97 CETN3 CETP CHAC1 CHD5 CHEK2 CHIC2 CHMP1B CHMP4A CHMP7 CHPF CHPT1 CHST2 CHTOP CIC CILK1 CIRBP CISH CKAP4 CKAP5 CKS1B CKS2 CLASRP CLCN3 CLEC10A CLEC2D CLEC5A CLIC4 CLINT1 CLIP1 CLK2 CLSTN1 CLTA CLTC CLUL1 CMA1 CMC2 CMTM6 CNDP2 CNGA1 CNNM2 CNNM3 CNOT1 CNOT7 CNOT9 CNP CNPY2 COA1 COASY COG2 COIL COL18A1 COL1A2 COL21A1 COL4A2 COL4A4 COL8A2 COL9A1 COLQ COMMD4 COMP COPB1 COPB2 COPG1 COPS4 COPZ1 COQ2 COQ3 COTL1 COX11 COX15 COX17 COX6B1 COX7A2L COX8A CPE CPNE3 CPNE6 CPOX CPQ CPTP CRABP1 CRABP2 CRBN CRK CRYZ CS CSE1L CSNK1G3 CSNK2B CSPG5 CSTB CTC1 CTDSP2 CTH CTNNBL1 CTNND1 CTPS1 CTR9 CTSC CTSD CTSF CTSG CTSH CTSK CTSL CTSS CTSV CUL5 CUL9 CUTA CUTC CUX2 CXCR3 CXCR6 CYB5R2 CYC1 CYCS CYFIP1 CYP19A1 CYP2C18 CYP2J2 CYP4B1 CYP4F11 CYTH1 CYTH2 DAG1 DAGLA DARS2 DCAF16 DCTD DCTN2 DCTN6 DCUN1D2 DCX DCXR DDR1 DDX1 DDX18 DDX39A DDX46 DDX52 DECR1 DEK DENND1B DENND4C DENND6B DENR DERA DESI1 DET1 DFFA DHPS DHRS7 DHX15 DHX30 DHX34 DHX35 DIMT1 DIPK1A DIPK2B DKC1 DLD DLEC1 DLG1 DLGAP1 DLGAP5 DMAC2 DMPK DNAAF1 DNAAF5 DNAJA1 DNAJA3 DNAJB1 DNAJB4 DNAJC1 DNAJC10 DNAJC13 DNAJC9 DNALI1 DNM1L DNM2 DNMT3A DOCK3 DOHH DOK3 DONSON DOP1A DPEP1 DPEP2 DPH2 DPP4 DPY19L1 DRAP1 DSN1 DTYMK DUS2 DUSP11 DUSP6 DUSP7 DUT DYM DYNLT3 E2F8 E4F1 EBNA1BP2 EBP ECD ECHDC1 ECHS1 ECI1 ECI2 ECT2 EDEM2 EDF1 EDIL3 EDN1 EDNRA EED EEF1A1 EFCAB14 EFCC1 EFHD1 EFNB1 EGLN3 EHD2 EHMT1 EIF1 EIF3B EIF3D EIF3E EIF3H EIF3I EIF4A1 EIF4A3 EIF4EBP1 EIF4ENIF1 EIF4G2 EIF4G3 EIF5 ELAVL2 ELF2 ELK3 ELMO2 ELOVL4 ELP1 ELP5 EMC1 EMD EMSY ENO1 ENOPH1 ENTPD4 ENTREP2 ENTREP3 ENY2 EPB41L2 EPB41L4A EPB41L5 EPHB1 EPM2A EPRS1 EPS8 ERF ERG28 ERMAP ERO1A ERO1B ERP29 ESD ESM1 ETFB ETV4 EVI2A EXO1 EXOSC5 EXOSC7 EXOSC8 EXOSC9 EXT1 EZH1 EZH2 EZR FABP5 FADS1 FADS3 FAF1 FAM107A FAM110B FAM110D FAM120A FAM13B FAM53B FAM53C FANCE FANCG FANCI FARP1 FASN FASTK FASTKD3 FASTKD4 FAT1 FAU FAXDC2 FBL FBN2 FBXL2 FBXO21 FBXO28 FBXO5 FBXO7 FBXO9 FCGR2C FEN1 FERMT2 FEZ2 FEZF2 FGFR1 FGGY FHIT FHL2 FHOD1 FIG4 FIS1 FKBP11 FKBP14 FKBP1A FKBP3 FKBP4 FKTN FLAD1 FLG FLNB FNTA FOXA1 FOXC2 FOXG1 FOXJ3 FOXK2 FOXN3 FRAT1 FRMPD1 FSTL1 FTL FUBP3 FUT2 FXYD7 FZD5 FZD9 G3BP2 GAB1 GABPB1 GABRA1 GABRA5 GABRB1 GABRB3 GABRD GABRG2 GABRG3 GADD45GIP1 GAK GAL3ST4 GALK2 GALNT1 GALT GAMT GAS2 GATD3 GBP2 GCC1 GCC2 GCH1 GCKR GCLM GCNT1 GCNT3 GDAP1 GDF15 GDI2 GDPD2 GEMIN2 GET1 GFER GFUS GGH GGPS1 GGT1 GIMAP4 GINS1 GINS2 GIPC1 GJA1 GJC2 GLOD4 GLRX3 GMDS GMFB GMPPA GNA13 GNAI2 GNAS GNB1L GNB2 GNB5 GNG10 GNG11 GNG13 GNG5 GOLGA2 GOLGB1 GOLPH3 GOLT1B GOT1 GPATCH2L GPATCH8 GPBP1L1 GPC4 GPLD1 GPN3 GPR137 GPR157 GPR161 GPR171 GPR183 GPR3 GPR39 GPS1 GPT GPX1 GRAMD2B GRAP GRB7 GREB1L GRIK1 GRK4 GRWD1 GSDME GSK3B GSPT1 GSS GSTA1 GSTA4 GSTZ1 GTF2A2 GTF2B GTF2E1 GTF2H4 GTF2H5 GTPBP8 GTSE1 GUF1 GZMH H1-3 H2AC13 H2AC25 H2AC6 H2AZ2 H2BC12 H2BC9 HAND2 HAPLN2 HARS1 HAUS4 HAX1 HBEGF HBP1 HDAC1 HDC HDDC2 HDGFL3 HDLBP HECTD3 HEXB HIC1 HIF1A HIF3A HIGD1A HIGD2A HILPDA HIP1R HIPK3 HLA-F HLTF HMCES HMGB1 HMGB2 HMGCS1 HMGN2 HMGN3 HMGN4 HMMR HNRNPA2B1 HNRNPA3 HNRNPD HNRNPDL HNRNPR HNRNPU HOXA10 HOXA6 HOXC5 HOXD11 HP HPGD HRAS HRK HS1BP3 HSD11B2 HSD17B10 HSD17B11 HSD17B14 HSD17B3 HSD17B4 HSD17B8 HSDL2 HSF1 HSF2 HSP90AA1 HSPA14 HSPA1A HSPA4L HSPA8 HSPA9 HSPB1 HSPB3 HSPB8 HSPBAP1 HSPD1 HTATSF1 HTR1E HTR2A HTT HYAL1 IARS1 ICMT ICOSLG IDE IDH3B IDH3G IER2 IER3 IFI27 IFIT5 IFNAR1 IFRD2 IFT140 IFT25 IFT38 IFT74 IFT81 IGBP1 IGF1 IGFBP4 IGFBP5 IGFBP7 IGSF1 IK IKZF3 IL18RAP IL36R IL36RN IL4R IL6ST ILF2 ILK IMP3 IMPDH2 INA ING2 ING3 INHBB INKA2 INPP5K INSR INTS11 INTS14 INTS3 INTS5 IPO13 IQGAP1 ISG20L2 ISLR ITGA1 ITGB1 ITGB1BP1 ITGB5 ITM2B ITPKB ITSN2 IVNS1ABP IZUMO4 JADE1 JADE2 JADE3 JAG1 JAG2 JAM2 JMJD4 JPH2 JPT1 JRKL JUP KANK2 KANK3 KAT7 KBTBD4 KCNB1 KCNC1 KCND1 KCNH2 KCNJ16 KCNJ2 KCNJ4 KCNJ6 KCNK12 KCNK2 KCNK3 KCNMB3 KCNN4 KCNS3 KCTD15 KCTD5 KDELR2 KDM1A KDM3A KDM3B KDM6B KDM8 KDSR KEAP1 KHDRBS1 KHDRBS2 KHDRBS3 KIAA0930 KIF13B KIF14 KIF15 KIF18B KIF20B KIF22 KIF2C KIF4A KIF5B KIFBP KIFC1 KIRREL1 KLF8 KLHDC3 KLHL2 KLHL20 KLHL23 KLHL24 KLHL25 KLHL26 KLHL4 KLRB1 KNTC1 KPNA2 KPNA3 KPNB1 KRI1 KRR1 KRT10 KRT16 KRT32 KRT75 KRT8 KYAT1 LAIR1 LAMA4 LAMB1 LAMB4 LAMP3 LAMTOR2 LAMTOR5 LAP3 LAPTM4B LARGE1 LARP4 LARP4B LAX1 LBP LBR LCAT LCOR LCP2 LDB3 LDHA LDHB LDLRAD4 LETMD1 LGALS1 LGALS4 LHFPL2 LIAS LIG1 LIMA1 LIMS2 LIN37 LIPA LLGL1 LMAN1 LMAN2L LMNB1 LMNB2 LMO2 LNPEP LPCAT4 LRCH4 LRIG1 LRIG2 LRP10 LRP2 LRP5 LRPAP1 LRPPRC LRRC14 LRRC17 LRRC8E LSM12 LSM2 LSM3 LSM4 LSM5 LSM6 LSM7 LSM8 LTBP3 LUC7L LUC7L2 LYPLA1 LYRM1 LYRM4 LYST LZTR1 LZTS1 MAB21L4 MACF1 MACIR MAD2L1 MAG MAK16 MALT1 MAN1A1 MAN1B1 MAN2B1 MAP2K3 MAP3K10 MAP3K3 MAP3K4 MAP3K7CL MAP4K2 MAP4K3 MAP6D1 MAP9 MAPK10 MAPK11 MAPKAPK2 MAPKAPK3 MAPKAPK5 MAPKBP1 MAPRE1 MAPRE2 MARCKSL1 MARK3 MATK MATR3 MAU2 MAVS MAX MC4R MCCC1 MCM10 MCM2 MCM3 MCM5 MCM6 MCOLN1 MCPH1 MCRS1 MCTS1 MCUR1 MDFIC ME1 MEA1 MECP2 MED12 MED16 MED21 MED24 MEGF6 MEIS1 MEPCE MEST METAP2 METTL2B METTL5 METTL8 MFAP2 MFF MFN2 MGAT2 MGAT3 MGAT4B MGLL MGST2 MID1IP1 MID2 MIER2 MIF MIIP MKKS MKNK1 MLC1 MLEC MME MMP12 MMP2 MMP27 MMP28 MMRN1 MNMIP1 MOCS1 MOCS3 MOG MOSPD1 MOSPD2 MPC2 MPP1 MPPED2 MPST MPZL1 MPZL2 MRNIP MROH7 MRPL11 MRPL12 MRPL16 MRPL17 MRPL18 MRPL19 MRPL20 MRPL33 MRPL34 MRPL35 MRPL42 MRPL46 MRPL49 MRPL57 MRPS11 MRPS12 MRPS16 MRPS22 MRPS28 MRPS30 MRPS33 MRPS34 MRPS35 MRPS7 MRTO4 MSH3 MSH6 MSN MSRA MSRB2 MT1E MTCH2 MTCL2 MTDH MTHFD1 MTHFD2 MTMR11 MTNAP1 MTOR MTRR MUTYH MVK MXD1 MYBL2 MYBPC1 MYC MYCBP MYF5 MYG1 MYH7B MYL5 MYL6 MYL9 MYOF MYOZ2 N4BP2L1 NAA15 NACAD NAGA NANS NAP1L1 NAPA NAT10 NBR1 NCF4 NCKAP1 NCKAP1L NCLN NCOR2 NCR3 NCSTN NDC1 NDC80 NDN NDST3 NDUFA1 NDUFA3 NDUFA9 NDUFAF3 NDUFAF4 NDUFB1 NDUFB2 NDUFB3 NDUFC1 NDUFS6 NECAP1 NECAP2 NEIL3 NEK11 NEK2 NEK9 NELFA NELFB NET1 NEU1 NFE2 NFIC NFKBIA NFKBIL1 NFYC NGF NHERF1 NHERF2 NID1 NIF3L1 NIPAL2 NIPAL3 NIPSNAP1 NIPSNAP3B NKX3-1 NLK NME4 NME7 NMU NOL3 NOLC1 NOP10 NOP14 NOP56 NPC2 NPEPL1 NPEPPS NPLOC4 NPM1 NPTN NR0B2 NR2F6 NRAS NRDC NRDE2 NRF1 NRSN2 NSA2 NSDHL NSUN5 NT5DC3 NT5M NTF3 NTM NTRK2 NUCB2 NUCKS1 NUDC NUDT1 NUDT13 NUDT4 NUDT6 NUFIP1 NUP107 NUP205 NUP54 NUP62 NUP85 NUP88 NUP93 NVL NXPH3 OAZ1 ODF2 OGA OGDH OGDHL OGFOD1 OGN OGT OIP5 OLFM1 OLFML1 OLFML2A OLFML3 OMD OR10H3 OR12D3 ORAI2 ORC2 ORC3 ORC6 ORMDL2 OS9 OSMR OSR2 OVOL1 OXA1L OXLD1 OXSM OXSR1 P2RX7 P2RY10 P4HA2 PABPC4 PACC1 PAF1 PAFAH1B3 PAICS PAIP1 PAK3 PALB2 PALM PAOX PAPOLA PAPPA PAPSS2 PAQR3 PARG PARM1 PARP1 PARP11 PARP12 PARP2 PASK PAX5 PBK PCBP3 PCBP4 PCCB PCDH7 PCDHB6 PCF11 PCK2 PCLAF PCM1 PCMT1 PCMTD2 PCNA PCNX4 PCSK1 PCSK7 PCYOX1L PDCD11 PDCD6 PDCD6IP PDE1C PDE3B PDGFRB PDHX PDIA6 PDPN PDPR PDS5A PDYN PDZD7 PEG10 PELI1 PERP PEX10 PFAS PFDN1 PFKFB4 PFKP PFN1 PFN2 PGAM1 PGD PGK1 PGLS PGM1 PHB1 PHB2 PHC1 PHF2 PHGDH PHLDA2 PHLDB1 PI4KB PIGG PIK3C2A PIK3C2B PIK3CA PIK3IP1 PIK3R5 PIKFYVE PIM1 PIP4K2B PITPNB PITRM1 PITX1 PKM PKN1 PKN2 PKP2 PLA1A PLA2G6 PLAAT4 PLCB4 PLCG2 PLCL1 PLD3 PLEKHA2 PLEKHA4 PLEKHA6 PLEKHF1 PLEKHG6 PLEKHM1 PLEKHO2 PLIN3 PLK1 PLP1 PLP2 PLPPR4 PLTP PLXNB1 PMEPA1 PMM2 PMVK PNKP PNP PNPO POF1B POFUT2 POGK POGLUT2 POLE POLE2 POLG POLI POLR2A POLR2D POLR2F POLR2I POLR2K POLR2L POLR3G POLR3K POMGNT1 PON3 POP4 POP5 POR POT1 POU3F3 PPA1 PPA2 PPAT PPCS PPFIBP1 PPID PPIE PPIH PPIP5K1 PPM1E PPM1H PPP1CA PPP1R12A PPP1R13B PPP1R1A PPP1R8 PPP2CB PPP2R1A PPP2R2A PPP2R5A PPP3CB PPP6C PPP6R3 PPRC1 PPT1 PQBP1 PRAF2 PRCP PRDM5 PRDX1 PRDX4 PRKAB2 PRKACA PRKAG1 PRKAR2B PRKCA PRKCD PRKCG PRKCSH PRMT5 PRMT7 PROS1 PRPF18 PRPF39 PRPF4 PRPF8 PRPS1 PRR14 PRR16 PRSS16 PRSS23 PRUNE2 PRX PSIP1 PSMA3 PSMA6 PSMA7 PSMB3 PSMB5 PSMC2 PSMC3IP PSMC5 PSMD13 PSMD2 PSMD4 PSMD8 PSMD9 PSME1 PSME3 PSME3IP1 PSME4 PSMG1 PSMG2 PSRC1 PTBP2 PTDSS1 PTGES PTGES3 PTK2 PTMA PTPA PTPN12 PTPN2 PTPN9 PTPRA PTPRC PTPRK PTPRN PTPRO PTPRR PTPRU PTRH2 PTTG1 PUF60 PURA PUS1 PWP1 PYCR1 PYGM QTRT1 R3HCC1L RAB11A RAB1B RAB36 RAB40C RAB5A RAB6A RAB6B RABEPK RABGGTB RAC1 RACGAP1 RAD23B RAD51 RAD51AP1 RADX RAE1 RAF1 RALB RAN RANBP10 RANBP6 RAP1GAP RAPGEF2 RARRES1 RARRES2 RASAL1 RASL11B RASL12 RBM12B RBM14 RBM19 RBM22 RBM28 RBMS2 RCBTB2 RCN2 RDX RECQL REEP4 REL RER1 REST RFC3 RFX3 RFX5 RGCC RGL2 RGS11 RGS16 RGS20 RGS5 RHBDF2 RHEB RHOC RHOH RHOT1 RHOT2 RIC3 RIC8A RIF1 RIMS3 RIN3 RMDN3 RMI1 RMND5B RNASE6 RNASEH2A RND3 RNF115 RNF122 RNF144A RNF170 RNF19A RNF2 RNF208 RNF220 RNF39 RNF4 RNF40 RNF41 RNF5 RNF6 RNMT ROCK1 ROGDI RORC RPA4 RPGRIP1L RPIA RPL10 RPL10A RPL11 RPL13 RPL14 RPL18 RPL19 RPL23A RPL26L1 RPL27A RPL28 RPL3 RPL30 RPL32 RPL34 RPL35A RPL36 RPL36AL RPL37A RPL4 RPL41 RPL7A RPLP1 RPLP2 RPN2 RPP14 RPP40 RPS12 RPS13 RPS16 RPS19 RPS20 RPS29 RPS3A RPS4Y1 RPS6KA2 RPS6KA6 RPS7 RPS8 RPS9 RRAD RRAGC RRP1 RRP12 RRP15 RRS1 RSL1D1 RSRC1 RTF1 RTF2 RTN2 RTN3 RTRAF RUVBL1 RXRB RXRG S100A11 S100A13 S100A4 S100A8 S100PBP S1PR1 SAC3D1 SACM1L SACS SAMM50 SAP130 SAR1A SARDH SASH1 SAV1 SBNO1 SC5D SCAMP2 SCAMP5 SCAPER SCARA3 SCARB1 SCCPDH SCD SCGB1D2 SCGN SCN2B SCN3A SCN3B SCN8A SCNN1D SCRG1 SCRN1 SCRN3 SDAD1 SDC1 SDF4 SDHA SDHB SDHC SDS SEC11A SEC14L5 SEC16A SEC23A SEC24A SEC61A1 SEC61B SEC62 SECISBP2L SEH1L SEMA4F SEMA6B SENP6 SENP7 SEPHS1 SERBP1 SERPINA7 SERPINB1 SERPINB6 SERPINE1 SERTAD3 SET SETD1A SETD5 SF1 SF3A2 SF3B3 SF3B5 SFI1 SFPQ SFXN1 SGCA SGCB SGF29 SGK1 SGK2 SGPL1 SH2D3A SH3GLB1 SH3YL1 SHANK2 SHB SHCBP1 SHOX2 SHTN1 SIAH1 SIAH2 SIRPA SIRT2 SIRT4 SIRT6 SIT1 SIVA1 SKA1 SKAP2 SKIC2 SKIC8 SKP1 SLC12A4 SLC14A2 SLC15A3 SLC16A1 SLC19A2 SLC1A2 SLC1A6 SLC25A11 SLC25A17 SLC25A22 SLC25A4 SLC25A46 SLC27A6 SLC2A11 SLC2A9 SLC34A2 SLC35E1 SLC35F2 SLC35G2 SLC37A4 SLC38A10 SLC38A2 SLC39A14 SLC39A6 SLC43A1 SLC44A4 SLC49A3 SLC4A3 SLC4A8 SLC52A1 SLC52A2 SLC5A6 SLC61A1 SLC66A2 SLC6A8 SLC6A9 SLC75A1 SLC7A1 SLC7A11 SLC7A4 SLC8A2 SLC9A7 SLF2 SLFN12 SLIRP SLIT2 SLK SMAD3 SMAGP SMARCA2 SMARCC1 SMARCD2 SMARCE1 SMC1A SMC4 SMG5 SMG6 SMNDC1 SMTN SMURF2 SNAP23 SNAPC1 SNAPC2 SNF8 SNRNP25 SNRNP35 SNRNP40 SNRNP70 SNRPA1 SNRPB SNRPC SNRPD3 SNRPF SNRPG SNU13 SNUPN SNX11 SOCS2 SOD2 SOD3 SORBS3 SOS1 SOWAHC SOX13 SOX21 SPAG5 SPARC SPARCL1 SPATA20 SPATS2 SPCS1 SPDEF SPDL1 SPIDR SPIN1 SPN SPON2 SPR SPRING1 SPSB1 SPSB3 SPTAN1 SPTBN1 SPTBN5 SPTLC2 SRBD1 SREBF1 SREK1 SRM SRP54 SRPK1 SRRD SRRM1 SRSF3 SRSF5 SRSF7 SSBP1 SSNA1 SSRP1 SST SSX7 ST6GAL1 STAB1 STAMBP STARD13 STARD5 STEAP1B STIL STK16 STK17A STK25 STK39 STK4 STMN1 STUB1 STX10 STX12 STX7 STXBP1 SUCLG2 SULT1A2 SUMO3 SUPT16H SUPT20H SUPT3H SUPV3L1 SUSD5 SUV39H1 SYMPK SYNCRIP SYNE3 SYPL1 SYT13 SYT5 TAB2 TACC3 TADA3 TAF1A TALDO1 TANC2 TARDBP TASOR TATDN2 TAX1BP3 TBC1D16 TBC1D17 TBC1D8B TBCB TBCC TBP TBR1 TBX5 TCEA2 TCERG1 TCF12 TCF15 TCF21 TCIM TCTA TCTN3 TDP1 TEAD3 TECR TEF TENM3 TENT5A TEP1 TERT TES TESC TESK1 TEX2 TEX261 TEX264 TFAM TFAP2A TFAP2C TFB2M TFEB TFIP11 TFPI2 TFR2 TGFB1I1 TGFBR1 TGFBR2 TGM2 THADA THAP7 THBS3 THOC7 THY1 TIA1 TIE1 TIMELESS TIMM10 TIMM23 TIMM8B TIMM9 TIMP2 TK1 TLCD3A TLN2 TLR5 TM2D1 TM4SF1 TM7SF2 TM9SF2 TM9SF3 TMCO1 TMED1 TMED10 TMED2 TMED3 TMEM100 TMEM106C TMEM11 TMEM147 TMEM151B TMEM168 TMEM177 TMEM204 TMEM208 TMEM222 TMEM223 TMEM230 TMEM248 TMEM254 TMEM33 TMEM40 TMEM43 TMEM50A TMEM80 TMEM8B TMEM97 TMOD2 TMPO TMSB10 TMX1 TNF TNFAIP8 TNFRSF11A TNFRSF12A TNFRSF25 TNFSF10 TNFSF15 TNKS TNN TNNI3 TNPO1 TOM1 TOMM20 TOMM34 TOMM70 TOP1 TOP2A TOP3B TOPBP1 TP53 TP53BP2 TP73 TPI1 TPK1 TPM1 TPRKB TPST2 TPT1 TPX2 TRA2B TRAF2 TRAF3IP3 TRAK1 TRAK2 TRAP1 TRAPPC10 TRAPPC14 TRAPPC3 TRAPPC4 TRAPPC8 TREM2 TRHDE TRIAP1 TRIB1 TRIB3 TRIM28 TRIM32 TRIM46 TRIM62 TRIP13 TRIP6 TRMT61B TRMU TRO TROAP TRRAP TSC22D1 TSC22D4 TSFM TSLIG2 TSPAN2 TSPAN3 TSPAN31 TSPAN32 TSPAN4 TSPAN6 TSPO TSPYL1 TSPYL5 TSR1 TSR2 TTC22 TTC33 TTC4 TTK TTLL7 TUBA4A TUBB2B TUBB3 TUBB6 TXK TXLNA TXNDC9 TXNL4A TYK2 TYMS U2AF2 UBA2 UBAP2 UBAP2L UBE2A UBE2C UBE2J1 UBE2Q1 UBE2S UBE2W UBE2Z UBE3B UBE3C UBE4B UBL3 UBN1 UBR4 UBTD1 UBXN2B UBXN4 UCHL5 UCP3 UFL1 UGCG UGDH UGGT2 UIMC1 ULK1 UMPS UNC119 UNC119B UNC5B UNC5C UPP1 UQCR10 UQCRC2 UQCRFS1 USF2 USP1 USP15 USP2 USP22 USP25 USP27X USP49 USP7 USP8 USPL1 UTP18 UTP20 UTP25 UXT VAMP1 VAMP5 VANGL1 VAPA VAPB VCAN VDAC1 VDAC2 VEGFA VEGFD VGLL4 VIM VKORC1 VLDLR VOPP1 VPS13C VPS28 VPS33A VPS37B VPS45 VPS4A VPS8 WASHC4 WDR1 WDR3 WDR43 WDR46 WDR47 WDR48 WDR6 WDR62 WDR70 WDR74 WDR76 WDR82 WFDC1 WIPF2 WIPI1 WLS WRAP53 WSB2 XBP1 XCL1 XPO6 XRCC5 XRCC6 YARS1 YBX3 YIPF6 YLPM1 YPEL5 YTHDF2 YTHDF3 ZBED1 ZBED8 ZBTB22 ZBTB39 ZCCHC14 ZCCHC2 ZCCHC4 ZCCHC8 ZDHHC6 ZDHHC7 ZFHX2 ZFP2 ZFP36L1 ZFP37 ZFR ZFTRAF1 ZFYVE26 ZFYVE9 ZKSCAN3 ZKSCAN7 ZMIZ1 ZMIZ2 ZMPSTE24 ZMYM3 ZMYM4 ZMYND8 ZNF117 ZNF132 ZNF135 ZNF154 ZNF165 ZNF174 ZNF180 ZNF185 ZNF207 ZNF219 ZNF22 ZNF225 ZNF24 ZNF248 ZNF254 ZNF280D ZNF35 ZNF391 ZNF395 ZNF423 ZNF428 ZNF444 ZNF446 ZNF484 ZNF506 ZNF606 ZNF623 ZNF688 ZNF74 ZNF75D ZNF76 ZNF79 ZNF821 ZNF839 ZNHIT3 ZNRD2 ZSCAN16 ZWINT
